Gene lists read by software from the paper's tables and supplementary files (Rummagene). Names were converted to human gene symbols, whatever the organism studied; row order is not kept.

Genes (26): MFN2, NDUFC2, NDUFB1, NDUFS8, NDUFA3, PINK1, NDUFV2, SDHA, OPA1, COX4I1, LONP1, MT-ND1, TOMM20, NDUFS3, NDUFA10, NDUFS2, MAPK8, MT-CO1, NDUFB8, ECSIT, NDUFB3, NDUFA8, ACAD9, CLPP, UQCRC2, NDUFB11
Column: cvad101.nxml--Antibody_protein
Caption: 6X HisACAD9ATP5ACD5—BV421CD11b—PE—CF594CLPPCOXIVECSITF4/80—PEJNKLONP1LY6C—FITCLY6G—BV421MFN2MHCIMHCIIAMHCIIBMHCIIXMTCO1MT-ND1MycNDUFA10NDUFA3NDUFA8NDUFB1NDUFB11NDUFB3NDUFB8NDUFC2NDUFS2NDUFS3NDUFS8NDUFV2NF-κBOPA1p38-MAPKPGC1αPhospho JNK (T183/Y185)Phospho p38-MAPK (T180/Y182)PINK1SDHATOM20UQCRC2VDACα-TUBULIN

Paper: PMC10578914
